Paper: PMC4562880
Source: Rummagene, which extracts columns of genes from supplementary tables. Genes are given as human symbols even where the study used another organism, and not in the table's order.

Column: v1.xml-Table_2-GENE
Genes (10): MTHFR, RELN, CALHM1, PCDH11X, SORCS1, SORL1, RCAN1, ACAN, RUNX1, MTHFD1L

Column: v1.xml-Table_3-GENE
Genes (11): BACE2, LDLR, APP, RCAN1, SOD1, BIN1, PCDH11X, DAPK1, ACAN, IDE, RELN

Column: v1.xml-TABLE_4-GENE
Genes (7): LDLR, SORL1, BACE2, RUNX1, SORCS1, APP, DAPK1
